Source: Rummagene, which extracts columns of genes from supplementary tables. Genes are given as human symbols even where the study used another organism, and not in the table's order.

Genes (19): ALDH1A3, CLDN8, FBXO27, H2BC9, HPDL, KLK2, KLK3, MPC2, PMEPA1, RIPPLY2, RTP4, SLC10A5, SMIM10, TAF1D, TMEM87A, WFDC2, ZBED8L, ZFP36L2, ZNF492
Column: 12967_2019_Article_2065.nxml--Gene
Caption: prostate cancer patients extracted from TCGA were demonstrated in Table 1. A total of **2**  Top 10 hypomethylated genes and hypermethylated genes in patients with prostate cancerTop 10 hypomethylated genesTAF1DTMEM87AKLK2MARSSLC10A5KLK3MPC2ALDH1A3CLDN8PMEPA1Top 10 hypermethylated genesHIST1H2BHFAM200AZFP36L2WFDC2SMIM10RIPPLY2RTP4FBXO27ZNF492HPDL

Genes (264): ACOX2, ACP5, ACSF2, ACSM1, ADAM28, ADAM32, ADPRH, AHR, AKAP19, AKR1B1, ALDH1A3, ALDH2, ALDH3A1, AMT, ANGPTL1, ANKDD1B, ANKRD65, ANXA2, AOX1, APOBEC3C, APOD, AQP3, ARL4C, ARL9, ARMCX1, ARMCX2, ARMCX4, ARX, AS3MT, B3GNT8, B3GNT9, BAK1, BHLHA15, BHMT2, BST2, C19orf33, C1orf116, C8orf88, CANT1, CAPG, CBLL1, CCDC169, CCDC181, CCDC8, CCK, CD38, CD40, CD74, CDC42EP5, CDKL2, CDO1, CFTR, CLDN7, CLDN8, CLIP4, CNN3, COL4A6, COL7A1, CRACR2A, CRYZ, CSTA, CX3CL1, CXorf65, CYBA, CYBRD1, CYP27A1, DCAF4L2, DES, DHCR24, DLEC1, DNAJA3, DSC3, DUOX1, DUSP6, EEF2, EFS, EID3, EIF1AY, ELF4, ELL3, ENTPD5, EOGT, EPB41L3, EPHX3, EPSTI1, EVX2, FAIM2, FASN, FAXDC2, FBXO17, FBXO27, FBXO30, GBP4, GFRA3, GLUD1, GPR150, GPR62, GPRASP1, GPX3, GPX7, GRIA3, GSTM1, GSTM2, GSTP1, H2BC9, HAAO, HAPLN3, HFE, HIF3A, HLF, HNF1B, HOXA7, HOXD11, HPDL, HSPB1, IFITM1, IFNLR1, IL36R, IRX2, ISL2, ITGA2, ITGB8, ITPRIPL1, IVNS1ABP, KCNE3, KCNJ15, KLF8, KLK1, KLK10, KLK2, KLK3, KRT15, KRT17, KRT5, KRT7, LAYN, LCNL1, LGALS3, LGI1, LRP4, LRRC9, LTF, LYPD8, MAGEH1, MAOB, MAP10, MARVELD1, ME3, MEIS1, MFAP4, MOB3B, MPC2, MPV17L, MT1M, N4BP2L1, NEFH, NEU1, NKAPL, NMI, NPY, NRSN2, NYNRIN, ORM1, OXA1L, OXGR1, PAH, PCYT1B, PEX10, PHB2, PI15, PKP1, PLA2G3, PLAAT5, PLBD1, PMEPA1, PON3, PROM1, PYCARD, RAB34, RABGGTB, RAPGEFL1, RARB, RARRES2, RASSF7, RDH5, RGN, RIN1, RIPPLY2, RLN1, RMI1, RND2, RNF145, RNF152, RPL13A, RPL3, RPL7A, RPS2, RTP4, RXFP4, S100A16, SEC14L6, SERP2, SERPINB1, SLC10A5, SLC14A1, SLC16A2, SLC16A5, SLC25A20, SLC2A4RG, SLC35A1, SLC36A4, SLC39A7, SLC43A3, SLC46A3, SLFN11, SMIM10, SMYD4, SOSTDC1, SP140L, SP5, SPATA6, SSPN, STAP1, STEAP4, STK33, SYNGR2, SYNJ2BP-COX16, TAF1D, TAGLN, TAL1, TAMALIN, TBX4, TDRD1, TDRD5, TEX55, TMEM106A, TMEM129, TMEM154, TMEM79, TMEM87A, TMLHE, TOMM20, TP53AIP1, TRIM4, TRIM61, TRIM68, TRIP6, TTC28, UAP1, UBXN10, USP44, WBP2NL, WFDC2, XAF1, ZBED8L, ZC3HAV1L, ZDHHC1, ZFP36L2, ZNF296, ZNF334, ZNF454, ZNF492, ZNF502, ZSCAN20
Column: 12967_2019_2065_MOESM1_ESM.docx-0-Table_S1_A_gene_list_of_266_DNA_methylation_driven_genes_in_TCGA
Caption: database was used to validate these selected genes. Two methylation profile datasets (GSE76938 and GSE**1**)  Additional file 1: Table S1. A gene list of 266 DNA methylation driven genes in TCGA

Paper: PMC6751626
